Paper: PMC9788450
Source: Rummagene, which extracts columns of genes from supplementary tables. Genes are given as human symbols even where the study used another organism, and not in the table's order.

Column: pharmaceutics-14-02733.nxml--Parameter
Caption: to be a potential culprit for the overall increase in clearance of some ASMs (**Table 2**)  Metabolism and excretion changes influencing ASM concentrationsCYP1A2CYP2D6CYP2C9CYP2C19CYP3A4UGT1A4UGT1A1/9Renal blood flow
Genes (6): UGT1A4 CYP1A2 CYP2D6 CYP2C9 CYP3A4 CYP2C19
